Source: Rummagene, which extracts columns of genes from supplementary tables. Genes are given as human symbols even where the study used another organism, and not in the table's order.

Genes (11): RTL3 RTL9 PNMA8C PNMA8A RTL4 MOAP1 PNMA8B PNMA3 RTL5 PNMA5 PNMA2
Column: nihpp-2023.09.17.558119v1.nxml--Clade
Caption: function. We investigated the selective pressures on metaviral genes following their domestication (Figure 2, **Table 1**)  Evolutionary rates of domesticated metaviral genes across placental mammals and primates. Phylogenies for each gene were generated using PHYML with GTR substitution model. Alignments and trees were used as input to the codeml algorithm in PAML. To assess rapid evolution, we analyzed genes from primates alone. Residues identified in primates as evolving under rapid evolution are shown in parentheses, with position in the human geneARCRTL1PEG10XRTL6LDOC1RTL10X/X/XPNMA114819

Genes (7): LDOC1 RTL6 RTL10 ARC RTL1 PNMA1 PEG10
Column: nihpp-2023.09.17.558119v1.nxml--Gene

Genes (11): RTL9 RTL8C RTL3 RTL5 RTL8B RTL8A RTL4 RTL1 PEG10 LDOC1 RTL6
Column: media-3.xlsx-2020_23_10_humanSeqs_fullLen_Re-Unnamed_2
Caption: we list all alternative gene names to help cross-reference previous publications with our results (**Table S2**)

Genes (12): RTL1 RTL8A RTL4 LDOC1 PEG10 RTL10 RTL3 RTL9 RTL5 RTL6 RTL8C RTL8B
Column: media-3.xlsx-2020_23_10_humanSeqs_fullLen_Re-Unnamed_3
Caption: we list all alternative gene names to help cross-reference previous publications with our results (**Table S2**)

Genes (11): ZCCHC12 PNMA8A PNMA3 PNMA5 PNMA8B ZCCHC18 PNMA6A PNMA2 MOAP1 PNMA1 PNMA6E
Column: media-3.xlsx-2020_23_10_humanSeqs_fullLen_Re-Unnamed_5
Caption: we list all alternative gene names to help cross-reference previous publications with our results (**Table S2**)

Genes (24): RTL3 ZCCHC12 ARC CCDC8 RTL6 RTL1 RTL4 PNMA6A MOAP1 RTL5 RTL8B PNMA1 PNMA5 PNMA2 PNMA8B RTL8C ZCCHC18 RTL8A PNMA8A RTL10 RTL9 PEG10 LDOC1 PNMA3
Column: media-3.xlsx-2020_23_10_humanSeqs_fullLen_Re-Unnamed_6
Caption: we list all alternative gene names to help cross-reference previous publications with our results (**Table S2**)

Paper: PMC10516033
